Paper: PMC9425088 (part 3 of 3)
Source: Rummagene, which extracts columns of genes from supplementary tables. Genes are given as human symbols even where the study used another organism, and not in the table's order.

Column: DataSheet1.XLSX-Table_S7-Unnamed_14
Caption: Click here for additional data file
Genes (129): GALNT12, GGCT, MVP, ARL1, METTL5, GPSM3, PYCR1, U2SURP, R3HDM4, DNMT3B, INPP5K, NCBP2, SEH1L, EIF2S3, RPL7L1, MBD6, CAMTA2, MAX, PNCK, SBNO2, CDC6, HBA2, IKBKB, MDK, RANBP1, CENPH, LRCH4, ANKS6, ASAP3, SSB, KNTC1, MKRN3, DNAJC21, CEP57L1, RFC5, PDCD2, HMGCS1, EGLN2, TCIRG1, LRPPRC, CELSR2, NDUFA5, PHYKPL, GABARAP, RBM28, ARHGAP6, AGRN, DGCR8, CMBL, S100A6, PTK2B, AIRIM, EZH1, HSPG2, VWDE, CLCC1, USP4, ARPC2, SPTBN2, BLMH, TSR1, BCOR, CALU, SMYD3, FGFR3, FADS1, SERHL2, DCUN1D5, KCNAB2, ACSM3, GMNN, CDC45, GART, TNIP1, SLC16A1, KRT8, PSMG1, AHCYL1, CA8, SLC25A1, THOC2, STX4, GMPS, SNRPE, PGM3, NT5C2, EI24, ANKRD13D, PNPLA6, ASNS, PAICS, ELP2, NBEAL2, AIG1, ORC6, ZMYND8, DLAT, NDEL1, KRT18, DHRS11, BTNL9, YDJC, IGF2BP3, FDFT1, NET1, NASP, EIF4H, SIPA1, PRAME, DNAH14, NAE1, PCCB, CTSA, DNAJC2, ALDH1A2, FBXO22, UNC119, SQLE, RAC3, EME1, EZH2, WWP2, ZFPM2, CAPRIN1, ARHGAP4, PSMD11, ZNF74, CKB, FASN

Column: DataSheet1.XLSX-Table_S8-Unnamed_2
Caption: Click here for additional data file
Genes (745): ARAP1, SEPTIN6, HEXA, CTBP1, BSDC1, KATNBL1, CDT1, REEP4, ANP32E, ZNF207, HMGN1, PSMA2, EIF3M, SRSF5, RPL32, NMU, NMT1, ANKRA2, SKP2, GMNN, CYFIP1, LAMA5, ARHGAP6, RAVER1, VASP, TMEM63B, AK2, SLC3A2, UBE2K, TUBB6, RGS10, TMEM116, PRKCSH, NDUFV3, GAR1, EHBP1L1, MED16, HNRNPUL1, SLC25A37, NCOA6, TYK2, RABL6, CCT7, CTDNEP1, KIF23, HNRNPA1, PNKP, KIF13A, GATA2, TANGO2, STAT2, MCM3AP, RNF213, TCIRG1, NCOR2, DHFR, BUB3, NPM1, KRT18, TIMM17A, ANO9, LARP7, BCR, WAC, SLC25A1, OAT, TBC1D15, TLN1, NECAP1, MCM7, PYCR1, SLC25A39, LZTR1, MRPL52, RPUSD3, ITPRID2, SPTA1, YTHDF2, RPL3, ARRDC3, ASPH, GSE1, ATP5MC3, LRCH4, ADD1, TAF1C, DPP7, UBE3A, COQ8A, RAB24, AK6, TK1, PICALM, PDHX, GATAD2A, RSU1, MBNL1, BCOR, SMC4, AKAP8L, TM9SF1, EIF1, FAAP20, GPCPD1, NONO, HP1BP3, HNRNPD, SUCO, UBE2D3, E4F1, CEP131, JTB, SIRAL2, ITGB3BP, PSMA3, ERCC3, NUP85, PPIL2, DDX3X, ARIH2, IARS1, SLC6A8, DVL1, DDX50, UROD, SLC26A6, PLEC, THOP1, RBM39, DHRS4, IPO4, EIF1AD, CKLF, ARFIP1, WDR45, SREBF2, ZNF595, PAM16, RCSD1, HNRNPDL, P4HA1, CCDC14, MLST8, PPP4R3B, ATG4B, LARS1, ALDOC, N4BP2L2, VEGFA, RNF149, SUN1, TACC3, RNF146, LMBR1L, CTNNB1, HPS4, PGAP2, ZNF714, RELA, FLII, GALNT6, FAR1, GLYR1, BTK, TFRC, MBNL2, HDAC6, TFG, MYL4, AP2M1, CLINT1, RTN4, ATF2, ANAPC5, CEP85, SDHA, TM2D1, ASNS, SLC4A2, RBBP6, STK11, TRIP6, IFT20, BUB1, GMPS, SRPK2, ATXN7L2, GTPBP2, HES4, RPP21, COG7, PARP6, RPL15, STAT3, HSPG2, DGCR2, PDLIM7, CARS1, DUS3L, RIPOR3, COMMD3, FIGNL1, PCF11, RAB11A, BID, LRPPRC, CCNL2, ERMARD, PRR13, ITGA5, IDH3G, POLD4, SQLE, STXBP2, PCLAF, PAFAH1B1, GCN1, EIF5A, TMEM94, IER2, FHOD1, SMIM7, ARHGEF1, PHF8, ATP13A3, LMNA, MRPL38, SUMF2, SACM1L, DBNDD2, TEAD3, CEP44, UNKL, MLLT6, ATG13, ATG101, TMEM273, AGBL5, MARK3, GRAMD1A, RPS24, DNM2, ALDOA, PGLS, RNF126, ZMIZ1, KLHL36, DBF4, SH2B1, TTK, DCTD, CDC34, MPC1, RSRC2, XPO5, PTPN18, NDUFS7, NDUFB3, QRICH1, U2AF2, EZH2, ACSS2, SLBP, MFN2, STRIP1, KDM1B, NCKAP1, AURKAIP1, HARS2, CPSF6, RFNG, SIGIRR, ANKZF1, PTOV1, EXOSC1, TCF12, TRA2B, ZNF638, PRMT1, GNAS, UBXN6, CNOT8, DCAF8, CDCA7, PLPBP, HSD17B7, YIPF3, KPNB1, MAX, HSPD1, SF3A2, THAP7, OTUB1, THOC1, SLC41A3, TBCB, COPS5, HMGN2, CRELD1, ACTN4, PNISR, HMGCS1, MED24, NDUFA5, PNCK, ABCD4, UBXN2A, CHCHD10, KLHL17, LETMD1, PPP6R2, ADD3, CANX, POLD2, CELF1, ATP5F1B, PAXX, PHF1, MIIP, FRRS1, UBE2Z, STARD3, RNF44, RBMX, TCF25, RBM5, NRDC, NT5C3B, CWF19L1, EIF4G2, IST1, ZC3H11A, QKI, EEF2, PAK4, DDAH2, KMT5C, HGS, CCT8, TMEM161A, KIFC3, RUSF1, ITPR1, SCAP, GRK2, CD53, PRRC2A, LTBP4, GART, ABCB6, GOLGA2, FOXK2, FADS1, GABRE, RTL10, SMIM29, AMFR, PHB1, CD46, RPL13, DDX5, DLAT, DKC1, PPP1R12C, TMPO, RNASEH2C, HNRNPC, THEM4, KDM5B, INSIG1, HNRNPM, AP1G2, NACA, SUGP2, DCP2, GDA, ARHGEF12, PRKACA, HNRNPH1, RPL17, PRPF3, EIF4H, NAP1L1, AP3S1, ANKRD12, SP3, DAZAP1, ATG4D, FANCI, ARHGAP4, INTS11, AMPD2, MLXIP, FDXR, SNX5, LSS, ACP1, MTF2, FANCD2, UBXN1, MORF4L2, PRPSAP1, RBM34, UCP2, FNBP4, IGF2BP2, ZDHHC8, ABCA7, GAPDH, ACOT9, EEF1D, LDLR, NME3, TXNIP, PRR14, PPIE, PCBP2, HDAC7, RPS9, RPL8, TTC31, NME2, PTGES3L-AARSD1, TIMM10B, ZC3H18, CDK4, PCGF5, EWSR1, NUCB1, TNNT1, PLXNB1, FAH, NOP53, PKP4, FGFR1OP2, TPCN1, PRMT2IP, PRKAR1A, CIAO1, SRSF10, MKNK2, PTBP1, METTL26, COCH, ATAD3B, RABGGTB, SPIN2B, ILK, ASL, MDK, DPH7, PARK7, NCAPD3, MGAT4B, ATF7IP2, ASXL1, TPM3, RSRP1, LRRC57, RNF114, PKM, RALY, MAN2A2, FLNA, ARHGDIA, MPP1, AKT1, SSBP4, TRIM41, DYNC1H1, PPP5C, OCIAD1, SAFB2, ACTB, CCNT2, ADIPOR1, CAPZA1, RCCD1, TRA2A, UBAC1, SUMO2, PDCD6, ALDH16A1, DYM, DCTN2, CRBN, RPN2, POFUT2, DENND4B, PCMT1, UQCRC2, KDM6A, LRP8, GMPPA, FDFT1, CEP57, BUD23, PSMD3, CLUH, MRPL55, OS9, PHF19, RBCK1, LONP1, EML2, PLEKHH3, GRHPR, SSBP1, YDJC, POP4, MTCH2, NKTR, SMG9, CLASRP, CCNL1, UAP1, ZNF385A, MACROH2A1, SRRM1, FANCL, MVD, MADD, PPP1R2, SEC31A, STAT5A, UPF3A, C19orf25, MRPL2, RBIS, NELFE, MDH2, PRP4K, SLC75A1, HBP1, MED25, FUBP1, GUSB, TTF2, IP6K2, MAZ, GORASP1, LUC7L, TRIM27, NARF, LYPLA2, SSR4, CNOT2, HNRNPL, SAT1, NFRKB, FXR1, EBP, MACROD1, MYRF, ZNF664, ZBTB44, EPB41, XPO6, PTCD3, RBM42, KLHL23, ELP2, MTA1, SCRIB, MRPL34, RAC3, BLTP2, DNAJC7, KHSRP, FASTKD1, DCXR, MKRN1, SFPQ, NIPBL, RAB11FIP1, PBX2, ARL6IP4, FBH1, SETD5, MATR3, CLK3, SERBP1, NOL6, TAF1D, ZMYND8, TCERG1, SMARCE1, TRMT2A, H3-3B, PTS, G3BP1, P4HB, AAAS, NCK2, QPRT, PHKG2, FBXO7, CIRBP, ISOC2, ASAP3, CHEK2, ZFAND1, OSBPL2, UGGT2, ZNF692, ELK1, MEAF6, SPAG5, PSMD13, PFKL, U2SURP, ATXN2, REXO2, PTP4A2, CPNE1, DGKZ, POLR3C, MRPS11, BSG, MSH5, CALCOCO2, FSAF1, ARFIP2, PCID2, RAB27A, FBRSL1, PPP4C, METTL5, NT5C, DNM1L, GAK, TMEM165, CTTN, SNRNP25, AKT2, LGALS8, HJURP, EPHB4, PSME2, COPG1, THOC6, EED, NSD3, PRC1, PLXNB2, HEXD, UBE2G2, PLD3, SETX, UBR5, RECQL4, MAP1S, USP34, COPE, AP3D1, NAE1, SMARCA2, CD164, NQO2, RUSC1, ADAR, FBXO9, ATP8B3, CDK10, TFR2, CHLSN, NELFCD, DHPS, PPT1, PSME4, FDPS, TNIP1, WSB1, TMC6, HMBOX1, CORO1C, MYO9B, MACF1, MECR, DNAJC2, EIF2B5, VPS13D, RNF40, SRSF11, GNL3, STK25, FAM219B, NASP, RNASET2, ALDH1A2, ANKS6, ZNF706, RPP30, UBA5, ISYNA1, TBC1D9B, ACD, IQSEC2, SUPT5H, DDX17, GTF3C5, HAUS4, SF3B2, TCF3, ADAM15, EI24, CCDC82, TFDP1, TIA1, RPS6KB2, PBK, NDUFC1, PABPC1, SQSTM1, PSMD11, DNM1, TCP1, MARK4, CACTIN, NPEPPS, TSG101, RNH1, HCFC1R1, APEH, MORF4L1, ATRAID, GGA3, THRAP3, SEMA4C, EIF4G3, DIP2A, CPSF7, CCHCR1, DGCR8, ENO2, SNRNP70, ZNF655, ACTR3, HYOU1, MBTPS1, GPI, VDAC3, GRSF1, GTF2I, FZR1

Column: DataSheet1.XLSX-Table_S8-Unnamed_6
Caption: Click here for additional data file
Genes (204): UFD1, STAT3, RPL8, EDC3, NMU, SETD5, RBCK1, UBE3C, DNM2, SAT1, TMED9, CANX, ISYNA1, GTPBP2, TAF1D, TAF15, RPL17, CDK19, LETMD1, SSR4, GAPDH, ZRANB2, EEF1B2, RPS27A, PTCD3, THEM4, OAT, VEGFA, BIVM, RPL13, ADH5, RHBDD2, RPS3A, MPP1, SRSF7, ACTN4, NUP42, SSB, VDAC2, PABPC1, ANXA2, THRAP3, HNRNPD, RPS26, PPHLN1, XPO6, RARS1, SPCS2, RBM39, PCID2, FIP1L1, BTBD1, NUSAP1, APEH, RAB27A, RSRP1, CYTH2, RACK1, HNRNPC, U2SURP, AGO3, TUBE1, GUSB, PSMA4, GLUL, VDAC3, FDPS, EIF2D, ZC3H11A, HDAC7, HNRNPH1, AP1G2, SRSF5, LARS1, PRPF38A, DDX5, UAP1, RPL35A, SLC25A39, TCF3, PTP4A2, RPS14, RGL2, NUCB1, TRA2B, SNAPC3, ENO1, PRRC2B, BCL2L13, GPBP1L1, NHERF1, SRSF11, NAA10, PRP4K, HP1BP3, ENY2, CMBL, ATP5PB, AP2M1, NARF, NRDC, METTL5, EIF3I, ZNF207, DLD, ANP32A, PCF11, DNAJC21, RER1, NAA25, MRPL55, EEF2, MATR3, ICE2, UQCRH, PICALM, TMEM165, FANCL, CCT2, ARFGAP2, HNRNPDL, AKT2, TFPI, DENND4B, TMEM116, KDM6A, PCLAF, ATF7IP2, NDUFB5, DNM1L, MBNL1, HNRNPA1, ALDOA, NPM3, SUGP2, NASP, MED25, SLC6A8, EIF2B5, ITPR1, CNPY2, BANP, SREK1, TRIM27, BTNL9, HSBP1, RAB10, ASAH1, SFPQ, BCAT1, SRPK1, ZBTB44, CNOT10, QKI, AAAS, PRICKLE4, RABGGTB, PTGES3, TAX1BP1, CCDC14, GIPR, NFE2, SRPRA, TXNIP, GANAB, CCNB1IP1, TFG, BAG6, RPL18, FTH1, STIL, SRSF1, MTHFD2, INSIG1, STK11, FAR1, ATP13A3, ZNF692, UBR4, RBM5, HDAC6, DAZAP1, AK6, CD46, HNRNPA2B1, EIF3H, INTS9, UQCRC2, ARAP1, DECR1, PRAME, EIF4A2, SDHA, VASP, ENOSF1, LUC7L, XPO1, SNX5, RPS24, FIS1, RPL30, RNF2, PCBP2, DHX9

Column: DataSheet1.XLSX-Table_S9-Unnamed_1
Caption: Click here for additional data file
Genes (282): IFT25, YDJC, AK6, WDHD1, MOCOS, ZNF850, MORN4, CCT6A, PPIL1, MSH6, THOC2, TEAD1, POLR3G, PYCR1, FOXH1, ALDH1A2, PRIM1, PDCD2, CLDN12, UQCRH, ACAT2, NDC80, CHAF1B, PTPRH, NDC1, PAXIP1, NHSL3, ZNF584, STAR, TUBA1C, IGF2BP3, U2SURP, TFB2M, PSMD11, LRRC8E, SYNCRIP, FBXO5, HIC2, UCHL5, GOLIM4, SPTBN2, SCG3, MEX3A, GAL, SP6, MRPS16, PDHA1, SLC25A1, CBX2, LRP12, HOXB9, SATB2, HEATR1, ABCE1, SKP2, SQLE, RAC3, GTF2H3, CALU, RPL7L1, KCNMB3, ALDH1B1, KCNN1, MRPL40, KCTD3, USP48, PKP3, LEPR, NUP43, CYP51A1, VWDE, NUP107, HSPA4, SMYD3, OSBP, DAP3, MIPOL1, ATP7B, TMEM97, KIF14, CPEB1, BLTP3A, IARS2, NUP133, SPRYD7, RHOBTB3, NCBP2, MIS18A, FGFR4, GORASP2, XPR1, TWSG1, FADS1, ZNF74, CAPRIN1, KRT8, HSPG2, GPR158, POLR2D, YWHAG, ACLY, FBXO22, KCNK5, STIL, SSB, UCK2, PPM1E, RANBP1, GART, NCKAP1, MEX3B, GRIN2D, LAPTM4B, PPP1R26, AIG1, SLC10A4, METTL5, NET1, RAD50, KLHL23, CDC6, AGRN, RBM28, AMOTL1, TSR1, ELP2, SLC16A1, MAK16, ASNS, KRT18, THUMPD3, ECM1, CELSR2, PNCK, SCARB1, LRP5, GMPS, DUS4L, URB2, DNAJC12, CCT8, CETN3, DLK1, WWC2, SLC7A11, XPOT, NUDCD2, ARHGAP21, FDPS, CAV2, FSCN1, QSER1, KDELR3, ZYG11A, MRPS30, RHEB, NUP62CL, PRAME, CDC45, BOLA3, ZNF311, ZMYM4, GULP1, UBFD1, PCCB, TRIM24, LRPPRC, BCOR, RCOR2, MAPDA, RBM20, TTF2, SERHL2, CENPN, FBXO45, ZNF280B, ASAP3, CEP57L1, LONRF2, EME1, GLO1, STRIP2, AMHR2, ICAM5, TUSC3, CDC42BPA, SSBP1, HOXB6, ACVR2B, BZW2, GMNN, MDK, ADAMTS14, DGCR8, SEH1L, PSMG1, VGF, TJP1, GNL2, FASN, GAR1, CEP85, B4GALNT1, XRCC2, SNRPD1, GCSH, SNRPG, ASIC4, TPD52L1, BAG2, FGFR3, ITPKA, SMIM13, DNMT3B, CLCC1, ACACA, CMBL, CPED1, FAM178B, DHRS11, ZIC2, TRIT1, MCUR1, NSUN2, ANKMY2, BTNL9, HOXB4, RELN, UBA2, GTPBP4, RHPN2, AFG3L2, NASP, GTF3C4, IPO7, PTGR2, PDCD2L, BLMH, NQO1, ZFPM2, WDR12, FH, PAX6, KDM1A, MEIS2, CRKL, FAT1, DKC1, TMEM98, PLA2G12A, AIRIM, ERCC6L, NAE1, MTIF2, RAN, XPO5, CA8, SMARCC1, MRTO4, DONSON, MYEOV, SCD, NAA15, NMU, DFFA, EEF1E1, DNAH14, SLC25A21, CCDC8, MSH2, KNOP1, DNAH8, EXTL2, IGSF3, CKB, SCIN, EZH2, TIMM17A, MRPL30, PPP1R14C, C22orf39, NR2F2

Column: DataSheet1.XLSX-Table_S9-Unnamed_2
Caption: Click here for additional data file
Genes (653): PARP10, PSMD5, ELMO2, PPP1R14C, ALDH1L2, PRAM1, NHSL3, PRIM1, ARHGAP30, MYO15B, PIK3IP1, CLNS1A, HCK, CALU, TNFSF12, SLC12A9, BTNL9, ADAM8, ACAA1, BCL6, PADI4, MRPS16, LST1, LRRK1, CRKL, SQLE, CDC45, IGSF3, DKC1, GIMAP5, LAPTM4B, PPM1E, RBM28, ACSL5, SYNCRIP, USP4, STAR, IL16, KDM6B, PTPRS, TBC1D10C, UBE2R2, MAPK13, SCIN, PTGFRN, TAGAP, ZFP36, GPSM3, C5AR1, LINGO1, ZFAND2B, RASSF2, SLC44A2, NPEPL1, SLC25A1, UBA2, CAPRIN1, MAP3K3, PDCD2L, PSMB9, HOXB4, MGAT1, RNF149, TRAF3IP3, KRT8, ARID5A, NASP, WDR43, PLCG2, PITPNC1, KDM1A, FOXN3, DNAJC12, NDC1, FOXO1, STX4, STK38, TYROBP, TUSC3, DEF6, POU2F2, HMGCS1, DENND2D, TRIM26, TSC22D3, FCER1G, RHPN2, IGF2BP3, WWC2, ATG16L2, MACC1, USF1, GPR108, ARHGAP26, CFAP263, FPR1, TUBA4A, MLF1, GMNN, PBX3, MYO1F, INPP5K, LGALS3, IKBKB, HBA2, ANGPT1, TMEM71, CENPH, ISG20, PDLIM2, RHOBTB3, LEPR, NCBP2, PTPRH, NUDCD2, KCNAB2, EIF4H, ZFPM2, ASNS, IFI30, SLC16A1, DLAT, MIPOL1, RARA, ADH5, USF2, PGM3, SLC7A11, TRIT1, CNPY3, ELMO1, MECOM, PNCK, STK10, XPR1, GPS2, LDLRAD4, MXD1, PNPLA6, MSMO1, RELT, ATXN1, ATP7B, RDX, DDX1, ASIC4, CD300LF, CEBPB, GTPBP4, SEH1L, NT5C2, SH2D3C, PYCR1, RAC3, IFITM2, FGFR4, NQO1, TPD52L1, INTU, LAIR1, XPO5, SLA, STRIP2, TMEM97, EIF3M, PILRA, MEX3B, FMNL1, SATB2, SMS, OLA1, MAK16, EIF4E3, GABARAP, ARHGAP11A, ABCE1, ITPRIP, CDC42EP3, TRIM22, CXCR1, NOSTRIN, CBX2, CD300A, HOXB6, EZH2, ASAP3, CAMTA2, CYTH1, DHRS11, MRPL30, CDA, MNS1, HENMT1, HCLS1, TBX18, SMIM13, HOXB9, PIK3AP1, MLKL, NINJ1, GTF3C4, CPEB1, TAPBPL, IRF1, CIDEB, IPO7, BCOR, UNC93B1, LIMD2, TINF2, SMARCC1, ARHGAP6, DNMT3B, UQCRH, NUP205, RELN, PUS7, ZNFX1, SYTL1, MICAL1, USP14, DOCK2, FASN, CSE1L, HSPA4, POLM, ATAD5, EME1, B3GALT1, SSBP1, OSER1, PPAT, SLC7A7, XRCC2, SNN, FDFT1, ARHGAP9, DNAH8, FDPS, PREX1, SKP2, RAP1GAP2, SLC15A3, MKRN3, MTIF2, CCT8, MCUR1, CSK, VCX3B, UBFD1, ROR2, ZMYM4, CEP57L1, HBE1, PLA2G12A, MYO5A, APOBEC3A, DUSP1, RAD18, DENND3, SNRPD1, FAM178B, SLC25A21, RNF166, DNAAF5, WDHD1, ECM1, AFG3L2, KIF14, NET1, GBP2, S100A4, FADS1, ETV6, LRRC25, RFWD3, SP6, ABRACL, MSH6, ANPEP, SFXN3, TBC1D1, LYST, AK6, IL2RG, ALOX5, KCNN1, MGAT4A, GCSH, PLEKHM1, PPIL1, ERI2, LAT2, GRIN2D, HLA-F, ARHGAP27, FOXH1, CTSA, NTNG2, LPXN, MPEG1, PREPL, QSER1, RAI14, ZNF584, SLC11A1, FCN1, RASAL3, ACAP1, ICAM5, MYO1G, RGS19, HEPH, SPRY4, GAL, SLC25A13, AIG1, RPL7L1, ZMYND8, SPRYD7, NUDT12, LTB4R, SYT11, IFFO1, C11orf21, ITGAL, FBXO5, IFT25, THOC2, WSCD2, MRPS30, KRT18, NMU, SPI1, DOCK5, BLMH, PCCB, PAK1, RASSF4, EZH1, CCDC69, HGSNAT, GPX1, UBAP1, TSTD1, WAS, CCDC8, ANKMY2, KCNK5, CXCL16, PRR14, CMBL, PNRC1, ARPC2, NAE1, ZIC2, VAV1, MFNG, SPSB3, SMYD3, RIPK3, MEFV, CEACAM3, GNL2, EHD1, PDCD2, TFE3, LPAR2, PGBD1, TCIRG1, TET1, CDKN2D, POLR3G, MAP2K3, CPZ, SELPLG, TBXAS1, UNC119, PAXIP1, PTK2, OSBP, RNASEK, ARRB2, EGLN2, SEMA4A, CD37, FBXO22, RBFOX2, DARS2, TNIP1, ARRDC5, NBEAL2, MRPL39, ALDH1B1, EI24, URB2, HSPA4L, TAP1, GIMAP1-GIMAP5, THEMIS2, CENPN, NUP107, MRTO4, ARL1, ACAT2, YWHAG, JAZF1, PLEKHG3, HECA, CCDC88B, ITGAM, KLHL23, NLRC5, SSH3, CAV2, ATP6V0D1, LYZ, LIMK2, NDUFA5, MAN2B1, SSX2IP, ARHGAP21, ARSA, FCGRT, ZNF311, SLC10A4, DENND1C, NUP43, PLCB2, ZYG11A, TRIM24, EEF1E1, KCNMB3, CSF3R, DOK3, S100A6, VANGL2, SSB, CELF2, GIMAP4, METAP2, RHEB, COTL1, ARRDC1, RNF167, RCOR2, TIMM17A, CLCC1, STK17B, CCDC159, VGF, CETN3, POU4F1, ALDH1A2, C22orf39, HBB, CHAF1B, LRP5, FGD3, LAPTM5, CHML, HDDC2, FGFR3, AIRIM, ATOSB, SNRPE, CTBP2, SCG3, OSCAR, RILPL2, ZDHHC18, PLEKHO2, GIMAP1, ABCA8, RAD50, HSPG2, MEX3A, PKP3, NUP155, PPP1R26, OGFR, MRPL40, LCP2, COA7, CHKB, DFFA, SLC16A3, ARHGAP25, GRID1, BOLA3, ADAMTS14, YPEL3, USP48, DUS4L, PPP1R18, CEP85, AMHR2, MOB3A, LRCH4, CDC6, ARAP1, PSMG1, S100A10, R3HDM4, SVIL, HBA1, DMD, PTPN6, B4GALNT1, MAST3, TMEM209, ITPKB, NHERF1, FGD2, WWC3, NCKAP1, MBD2, WWP2, MCTP2, FGR, ICAM3, TUBA1C, CORO1A, BLTP3A, CALB1, GOLIM4, ZNF280B, ELP2, GAR1, GALNT5, GAA, MRAP2, SH3BP2, NAGK, STIL, MSH2, CYBB, DEDD2, MBD6, MVP, DNAH14, AQP9, PRAME, LRRC8E, BST1, FNBP1, FOSL2, ZNF74, SCARB1, GNAI2, PSMB8, FH, LRP12, BAG2, SBNO2, TSR1, SLC43A2, EIF2S3, ITPKA, U2SURP, FAT1, TNFRSF14, ACVR2B, GTSF1, FSCN1, RASGRP2, LILRA6, SSH2, THUMPD3, TEAD1, DAP3, NSUN2, DEPDC4, CD14, METTL5, GLO1, PSMB2, CEP70, LMLN, SPTBN2, DBNL, BZW2, IRF9, DONSON, TJP1, BEST1, ANKRD13D, TMEM74B, MTX2, RBMS1, RAB37, BIN2, VPS16, LCA5, TWSG1, GSDMD, IARS2, LILRB3, CLDN12, TYMP, WDFY4, EFCAB10, TMUB2, TMEM98, STAT6, UCHL5, CKB, TFEB, KDELR3, TEX10, CELSR2, SH3BGRL3, GART, RSU1, RHOG, CPED1, NAA15, URB1, TOMM20, CFP, PGR, P2RY8, IAH1, PSTPIP1, HLA-E, NUP133, TNK2, MEIS2, GMPS, GTF2H3, LRCH2, CA8, SNRPG, AGAP2, AGRN, TFB2M, UBXN11, LILRB2, NCF2, FOXJ2, PAICS, GGCT, GMIP, BCL3, GORASP2, MAX, SIPA1, PTGR2, ITGB2, ARHGAP4, DGKA, C1orf162, ORC6
